Paper: PMC7695995
Source: Rummagene, which extracts columns of genes from supplementary tables. Genes are given as human symbols even where the study used another organism, and not in the table's order.

Column: BMRI2020-7570981.nxml--Unnamed_5
Caption: showed no significant differences between postrecovery patients and HCs. These results are shown in **Table 3**  Comparison of lymphocyte subsets and cytokines between two-week postrecovery patients and HCsHCs (n = 28)IL-2IL-4IL-6IL-10TNF-αINF-γIL-17
Genes (5): IL17A, IL2, IL4, IL10, IL6

Column: BMRI2020-7570981.nxml--Analyses
Genes (8): IL10, IL17A, CD4, IL2, IL6, NCAM1, CD19, IL4
